Paper: PMC3112093
Source: Rummagene, which extracts columns of genes from supplementary tables. Genes are given as human symbols even where the study used another organism, and not in the table's order.

Column: 1471-2148-11-142.nxml--Protein
Caption: selection with their evolutionary rates and genomic persistence depending on their level of essentiality [**2**]  Positive selection within GSISMT-ND4MT-ND6MT-ND8UQCRC2Cox8ACox4ACox7RCICETF-QO
Genes (5): CIC, ETFDH, MT-ND4, MT-ND6, UQCRC2
